Paper: PMC6959414
Source: Rummagene, which extracts columns of genes from supplementary tables. Genes are given as human symbols even where the study used another organism, and not in the table's order.

Column: 10682_2017_9916_MOESM1_ESM.xlsx-Pref_tests_-_handling_times-Unnamed_9; 10682_2017_9916_MOESM1_ESM.xlsx-Pref_tests_-_abandonments-Unnamed_9
Caption: Supplementary material 1 (XLSX 17 kb)
Genes (7): ACKR2 C2 C3 CENPX ELSPBP1 UBA7 USE1
